Paper: PMC11885818
Gene lists read by software from the paper's tables and supplementary files (Rummagene). Names were converted to human gene symbols, whatever the organism studied; row order is not kept.

Column: 42003_2025_7787_MOESM1_ESM.pdf-1-Row_A
Genes (7): CCL2 CXCL10 CD40 CCL5 CXCL1 C5 CCL1

Column: 42003_2025_7787_MOESM1_ESM.pdf-1-Row_C
Genes (6): IL6 IL5 IL1RN IL4 IL10 IL2
